Source: Rummagene, which extracts columns of genes from supplementary tables. Genes are given as human symbols even where the study used another organism, and not in the table's order.

Genes (5): MMP13 GAPDH MMP3 ADAMTS4 ADAMTS5
Column: ijms-19-01453-s001.docx-0-Gene_Name
Caption: Click here for additional data file

Paper: PMC5983747
